Gene lists read by software from the paper's tables and supplementary files (Rummagene). Names were converted to human gene symbols, whatever the organism studied; row order is not kept.

Genes (1137): AARS1, AATF, ABCD3, ABCE1, ABCF1, ABCF2, ABRAXAS2, ABT1, ACAD11, ACAT1, ACBD3, ACLY, ACO2, ACOT7, ACSL3, ACSL4, ACTA1, ACTA2, ACTN4, ACTR1A, ADAR, ADNP, ADSS2, AFDN, AFF4, AGAP3, AGPS, AHCTF1, AHCY, AHNAK, AHSA1, AIFM1, AIMP1, AIMP2, AK6, AKAP17A, ALDH18A1, ALDH1B1, ALDH3A2, ALDH9A1, ALDOA, ALDOC, ALYREF, ANLN, ANP32B, ANXA1, ANXA2, ANXA5, ANXA6, AP1M1, AP2A1, AP2M1, AP3B1, AP3D1, AP3S1, APEX1, API5, APOD, APRT, AQR, ARCN1, ARG1, ARHGDIA, ARHGEF2, ARL6IP4, ARMCX3, ASNS, ASS1, ATAD3A, ATAD3B, ATIC, ATP1A1, ATP1B3, ATP2A2, ATP5F1A, ATP5F1B, ATP5F1C, ATP5MF, ATP5PO, ATP6V1A, ATP6V1B2, ATP6V1D, AURKAIP1, BASP1, BAZ1A, BAZ1B, BAZ2A, BCCIP, BLM, BMS1, BOP1, BPTF, BRD1, BRD2, BRIX1, BSG, BTF3, BUB3, BUD23, BYSL, BZW1, BZW2, C11orf98, C18orf21, C1orf226, C1orf35, C8orf33, CA2, CAD, CAND1, CANX, CAP1, CAPZA1, CAPZB, CARS1, CASP14, CASP3, CBX3, CCAR2, CCDC124, CCDC47, CCDC59, CCDC8, CCNB1, CCNT1, CCT2, CCT3, CCT4, CCT5, CCT6A, CCT7, CCT8, CDC27, CDC40, CDC42, CDC5L, CDC73, CDK1, CDK12, CDK13, CDK9, CDKN2AIP, CDV3, CEBPZ, CENPV, CEP170, CERS2, CFAP20, CFL1, CHD1, CHD1L, CHD4, CHD7, CHEK1, CHMP2B, CHMP4B, CHMP5, CHTOP, CKAP2, CKAP4, CKAP5, CKB, CLINT1, CLTC, CLU, CLUH, CMAS, CMSS1, CMTR1, COIL, COL1A1, COL1A2, COPA, COPB1, COPB2, COPG1, CORO1B, CORO1C, COX4I1, CPSF7, CRNKL1, CSE1L, CSK, CSNK1A1, CSNK1E, CSNK2A1, CSNK2A2, CSNK2B, CTNNA1, CTNNBL1, CTNND1, CTPS1, CUL4B, CWC22, DARS1, DCAF13, DCD, DCTPP1, DCUN1D5, DCXR, DDOST, DDX10, DDX17, DDX18, DDX19B, DDX21, DDX23, DDX24, DDX27, DDX28, DDX31, DDX39B, DDX3X, DDX41, DDX42, DDX46, DDX47, DDX49, DDX5, DDX50, DDX51, DDX52, DDX54, DDX55, DDX56, DEK, DFFB, DHCR24, DHRS7B, DHX15, DHX16, DHX29, DHX30, DHX33, DHX36, DHX37, DHX38, DHX40, DHX57, DHX8, DHX9, DIAPH1, DIMT1, DIS3, DKC1, DNAJC2, DNM2, DNMT1, DNTTIP2, DPM1, DPYSL4, DRG1, DSG1, DSG2, DSP, DUSP9, DYNC1H1, DYNC1I2, EBNA1BP2, ECI2, ECPAS, EEF1A1, EEF1A2, EEF1D, EEF1G, EEF2, EFTUD2, EIF1AX, EIF2A, EIF2AK2, EIF2B4, EIF2S1, EIF2S2, EIF2S3, EIF3A, EIF3B, EIF3C, EIF3D, EIF3E, EIF3G, EIF3I, EIF3J, EIF3L, EIF4A1, EIF4A3, EIF4B, EIF4G1, EIF4G2, EIF5, EIF5A, EIF5B, ELAC2, ELAVL1, ELOA, ELOC, ELP3, EMC2, EMD, EML4, ENO1, EP400, EPB41, EPB41L3, EPRS1, ERCC3, ERCC6, ESD, ETF1, ETFA, ETFB, EXO1, EXOSC10, EZR, FABP5, FAM120A, FARSA, FARSB, FASN, FAU, FBL, FCF1, FEN1, FHOD1, FKBP4, FLII, FLNA, FRG1, FSCN1, FTSJ3, FXR1, FXR2, FYTTD1, G3BP1, G6PD, GALNT2, GANAB, GAPDH, GART, GATAD2A, GCN1, GDI2, GEMIN5, GFM1, GFPT1, GLUD1, GMPS, GNL1, GNL2, GNL3, GNL3L, GNPAT, GPATCH4, GPI, GPS1, GRK6, GSTP1, GTF2E2, GTF2I, GTF3C1, GTF3C2, GTF3C5, GTPBP1, GTPBP10, GTPBP4, GTPBP6, H1-0, H1-10, H1-2, H1-4, H2AC18, H2AC25, H2AX, H2AZ2, H2BC12, H3C15, H4C1, HACD3, HADHA, HADHB, HARS1, HAT1, HBA1, HBB, HBS1L, HCFC1, HDAC1, HEATR1, HEATR3, HELLS, HK1, HLTF, HMGB1, HMGB3, HMGXB4, HNRNPA0, HNRNPA1, HNRNPA2B1, HNRNPAB, HNRNPC, HNRNPD, HNRNPH1, HNRNPK, HNRNPL, HNRNPM, HNRNPR, HNRNPU, HNRNPUL1, HNRNPUL2, HP1BP3, HPRT1, HSD17B10, HSD17B12, HSD17B4, HSDL2, HSP90AA1, HSP90AB1, HSP90B1, HSPA1B, HSPA4, HSPA4L, HSPA5, HSPA8, HSPA9, HSPD1, HSPH1, HUWE1, HYOU1, IARS1, IARS2, IDH2, IDH3A, IDH3B, IFRD1, IFRD2, IGF2BP1, IGF2BP3, IGHMBP2, IK, ILF2, ILF3, IMMT, IMP3, IMP4, IMPDH2, INO80, IPO4, IPO5, IQGAP1, IQGAP2, IRS4, ISG20L2, JMJD6, JMY, JPH1, JUP, KARS1, KAT6A, KAT7, KHDRBS1, KIF1B, KIF21A, KIF22, KIF23, KIF2A, KIF2C, KIF4B, KIF5B, KLHDC4, KNOP1, KPNA2, KPNB1, KPRP, KRI1, KRR1, KRT1, KRT14, KRT18, KRT6B, KRT77, KRT9, KTN1, LAP3, LARP1, LARP7, LARS1, LAS1L, LBR, LDHA, LDHB, LIG3, LMNA, LRPPRC, LRRC41, LRRC59, LSG1, LTA4H, LYAR, LYZ, MACROH2A1, MACROH2A2, MAGEB2, MAGED2, MAGT1, MAP2K2, MAP4, MAP4K4, MAP7D1, MAP7D3, MAPRE1, MAPRE2, MAPT, MARK2, MARK3, MAT2A, MATR3, MCCC1, MCM10, MCM2, MCM3, MCM4, MCM5, MCM6, MCM7, MDC1, MDH1, MDH2, MDK, MDN1, MED1, MEPCE, METAP2, MGST3, MOGS, MOV10, MPG, MRI1, MRPL1, MRPL15, MRPL2, MRPL20, MRPL21, MRPL22, MRPL24, MRPL3, MRPL35, MRPL38, MRPL4, MRPL45, MRPL47, MRPS11, MRPS15, MRPS22, MRPS33, MRPS34, MRPS5, MRPS9, MRTFB, MRTO4, MSH2, MSH6, MSN, MTA1, MTA2, MTDH, MTF2, MTHFD1, MTHFD1L, MTPAP, MYBBP1A, MYCBP2, MYH10, MYH6, MYH7, MYH9, MYL12B, MYL2, MYL3, MYO1B, MYO1C, MYO1D, MYO1E, MYO6, NAA10, NAA15, NAA40, NAMPT, NAP1L1, NAP1L4, NARS1, NAT10, NCAPD3, NDC1, NDUFA9, NDUFS1, NDUFS7, NELFE, NEMF, NFXL1, NGDN, NIFK, NIPSNAP1, NKRF, NMD3, NME1, NME2, NMT1, NOB1, NOC2L, NOC3L, NOC4L, NOL10, NOL6, NOL9, NOLC1, NOM1, NONO, NOP14, NOP16, NOP2, NOP53, NOP56, NOP58, NOP9, NPEPPS, NPM1, NPM3, NSA2, NSD2, NSUN2, NSUN5, NUB1, NUCLEOLIN, NUDC, NUFIP2, NUMA1, NUP153, NUP214, NUP93, NXF1, OAT, OLA1, PA2G4, PABPC1, PAICS, PAK1IP1, PAK4, PARP1, PARP2, PBRM1, PC, PCBP1, PCBP2, PCNA, PCNP, PDAP1, PDCD11, PDCD6IP, PDE12, PDHA1, PDIA3, PDIA4, PDIA6, PDS5B, PES1, PFAS, PFKM, PFKP, PGAM1, PGAM5, PGD, PGK1, PGRMC1, PHB1, PHB2, PHF3, PHF6, PHF8, PHGDH, PHIP, PITRM1, PKM, PKN2, PLCG1, PLEC, PLK1, PMPCB, PNN, PNO1, POLA1, POLD2, POLD3, POLDIP3, POLR1A, POLR1E, POLR1F, POLR2A, POLR2B, POLR3A, POLRMT, POM121, POP1, POP4, PPAN, PPIA, PPIB, PPIL2, PPM1F, PPM1G, PPP1R10, PPP2R1A, PRDX1, PRDX2, PRDX3, PREB, PRIM1, PRKCI, PRKDC, PRMT1, PRMT3, PRP4K, PRPF19, PRPF3, PRPF31, PRPF38A, PRPF4, PRPF6, PRPF8, PRPS1, PRPSAP1, PRPSAP2, PRRC2A, PRRC2C, PSAT1, PSIP1, PSMA1, PSMA2, PSMA3, PSMA6, PSMA7, PSMB1, PSMB4, PSMB5, PSMC1, PSMC2, PSMC5, PSMD11, PSMD12, PSMD14, PSMD2, PSMD3, PTBP1, PTCD3, PTGES3, PTPN11, PUM1, PUM3, PWP2, PYCR2, PYGL, PYM1, RAB10, RAB11A, RAB1A, RAB1B, RAB5C, RAB7A, RAC1, RACGAP1, RACK1, RADX, RALY, RAN, RANBP2, RANGAP1, RARS1, RBBP6, RBBP7, RBM14, RBM15, RBM19, RBM25, RBM26, RBM27, RBM28, RBM34, RBM39, RBMX, RBMX2, RCC1, RCC2, RCL1, RECQL, RECQL4, REPIN1, REXO4, RFC1, RHEB, RIF1, RIOK2, RIOX2, RMP64, RNASEH2B, RNH1, RNPS1, RPA1, RPF1, RPF2, RPL10, RPL10A, RPL11, RPL12, RPL13, RPL13A, RPL14, RPL15, RPL17, RPL18, RPL18A, RPL19, RPL21, RPL22, RPL22L1, RPL23, RPL23A, RPL24, RPL26, RPL26L1, RPL27, RPL27A, RPL28, RPL29, RPL3, RPL30, RPL31, RPL32, RPL34, RPL35, RPL35A, RPL36, RPL36A, RPL36AL, RPL37, RPL37A, RPL38, RPL39, RPL4, RPL5, RPL6, RPL7, RPL7A, RPL7L1, RPL8, RPL9, RPLP0, RPLP1, RPLP2, RPN1, RPP38, RPS10, RPS11, RPS13, RPS14, RPS15, RPS15A, RPS16, RPS17, RPS18, RPS19, RPS2, RPS20, RPS23, RPS24, RPS25, RPS26, RPS27, RPS27A, RPS29, RPS3, RPS3A, RPS4X, RPS5, RPS6, RPS7, RPS8, RPS9, RPSA, RRBP1, RRM1, RRP1, RRP12, RRP1B, RRP8, RRS1, RSBN1L, RSL1D1, RSL24D1, RUVBL1, RUVBL2, SAE1, SART1, SART3, SBNO1, SCAMP3, SDAD1, SDHA, SEC22B, SEC61B, SEC62, SENP3, SEPTIN7, SEPTIN9, SERBP1, SERPINH1, SETD3, SF1, SF3A1, SF3A3, SF3B1, SF3B2, SFPQ, SFXN1, SFXN4, SGPL1, SH3PXD2B, SHMT2, SIN3A, SLC16A1, SLC1A5, SLC25A1, SLC25A10, SLC25A11, SLC25A13, SLC25A3, SLC25A5, SLC25A6, SLC27A4, SLC3A2, SLC7A5, SLK, SLU7, SMARCA4, SMARCA5, SMARCAL1, SMC1A, SMC2, SMC3, SMC4, SMC5, SMN1, SND1, SNRNP200, SNRNP70, SNRPA1, SNRPB2, SNRPD1, SNRPD2, SNRPD3, SNRPE, SNW1, SNX2, SON, SPATS2L, SPOUT1, SPTY2D1, SRBD1, SREK1IP1, SRM, SRP14, SRP19, SRP68, SRP72, SRPK1, SRPRB, SRRM2, SRRT, SSB, SSBP1, SSR3, SSR4, SSRP1, STEEP1, STK25, STMN1, STOML2, STRAP, STT3A, STT3B, STUB1, STXBP1, STXBP3, SUGP2, SUMO2, SUPT16H, SUPV3L1, SURF2, SURF6, SUZ12, SYNCRIP, TAF3, TAGLN2, TALDO1, TARDBP, TARS1, TBC1D10B, TBL3, TCERG1, TCF25, TCOF1, TCP1, TECR, TENT4B, TERF2, TEX10, TFIP11, TFRC, TGM3, THOC2, TIMM44, TKT, TMA16, TMCO1, TMPO, TMX1, TNPO1, TNRC18, TOE1, TOMM20, TOMM22, TOP1, TOP2A, TOP2B, TOX4, TP53, TP53RK, TPI1, TRAP1, TRIM28, TRIP12, TRMT1, TRMT10C, TRMT1L, TRMT2A, TSFM, TSNAX, TSR1, TTF1, TTLL12, TUBA1B, TUBA1C, TUBB, TUBB2B, TUBB4A, TUBB4B, TUBB6, TUBGCP2, TUFM, TUT7, TWF1, TYMS, U2AF2, U2SURP, UBA1, UBA2, UBA52, UBAP2L, UBE2M, UBE2NL, UBE2O, UBE2S, UBTF, UCHL3, UCK2, UHRF1, UMPS, UPF1, UPF2, UPF3B, UQCRC2, USO1, USP10, USP14, USP16, USP36, USP39, UTP11, UTP14A, UTP15, UTP18, UTP20, UTP25, UTP3, UTP4, UTP6, VARS1, VCL, VCP, VDAC1, VDAC2, VDAC3, VIM, VRK1, VTA1, WARS1, WBP11, WDHD1, WDR3, WDR36, WDR43, WDR46, WDR75, XAB2, XPC, XRCC5, XRCC6, XRN1, XRN2, YARS1, YBX1, YTHDC1, YTHDC2, YTHDF2, YWHAB, YWHAE, YWHAH, YWHAQ, YWHAZ, ZBTB11, ZC3H11A, ZC3H15, ZC3H3, ZC3HAV1, ZCCHC10, ZFR, ZNF280C, ZNF326, ZNF638, ZNHIT6
Column: supp_079086.121_Supplemental_Table_S1_proteomics.xlsx-NSP1_bioID-gene_name
Caption: Supplemental Material

Paper: PMC9014875
